Paper: PMC3625455
Source: Rummagene, which extracts columns of genes from supplementary tables. Genes are given as human symbols even where the study used another organism, and not in the table's order.

Column: v1.xml-Table_2-hgnc_symbol
Genes (52): AVPR1A, BARHL2, CBLN1, CDH22, CDH26, COG2, EN1, EOMES, EVX1, FOXE1, GDF6, GDNF, GHSR, GSC, H4C9, HAND2, HCK, HMX2, HOXD10, HOXD11, HOXD13, HOXD4, KLHL6, LHX2, LHX9, LMX1A, NKX2-1, NKX2-2, NKX2-5, NKX3-2, NKX6-1, NXPH1, ONECUT1, OPRM1, PAX3, PAX5, PAX9, PROX1, RESP18, SIM1, SIM2, SLITRK1, SOX1, TAC1, TAL1, TBX4, TBX5, TLX3, TRPC5, VGLL2, ZBTB43, ZNF560
